Paper: PMC9671924
Source: Rummagene, which extracts columns of genes from supplementary tables. Genes are given as human symbols even where the study used another organism, and not in the table's order.

Column: 41467_2022_34746_MOESM20_ESM.xlsx-Fig_2_a-Fig_2_a; 41467_2022_34746_MOESM20_ESM.xlsx-Fig_2_a-Unnamed_6; 41467_2022_34746_MOESM20_ESM.xlsx-Fig_2_b-c-Fig_2_b-c
Genes (10): BRAF, DNAH7, GNAQ, KIT, MAP2K1, MUC17, NRAS, PCLO, PTEN, TTN

Column: 41467_2022_34746_MOESM20_ESM.xlsx-Fig_S2-Fig_S2
Genes (20): ABCA13, BLTP1, CSMD2, DNAH17, DNAH5, DNHD1, HERC1, MDN1, MYCBP2, PCNT, PKHD1L1, PRKDC, SPTBN5, SZT2, TTN, UNC13B, USP34, UTRN, VPS13B, VPS13D

Column: 41467_2022_34746_MOESM10_ESM.xlsx-Supplementary_Data_7-Gene
Caption: other mutations, consistent with these being under positive selection (Supplementary Fig. 5, Supplementary Data **7**)  Supplementary Data 7
Genes (99): ABL1, ACVR1, AKT1, APC, ARHGAP35, ARID1A, ASTN2, ATM, BAP1, BMF, BRAF, CCND1, CDH1, CDKN2A, CHD4, CIC, CRYBB2, CSMD3, CTCF, CTNNB1, DCLK1, DOK1, DSEL, EGFR, EPB41L3, ERBB2, FAT1, FBXW7, FGFR2, FGFR3, FLG, FOXA2, GNA11, GNAQ, GTF2I, H2AC8, HMCN1, HRAS, HRNR, IDH1, ING1, KCNN2, KCNQ2, KCNT2, KEAP1, KIT, KMT2B, KMT2C, KMT2D, KRAS, LRP1B, LRRK2, MAP2K1, MAP3K1, MAX, MUC16, MYC, MYCN, MYO3A, NDUFS8, NFE2L2, NOTCH1, NPAP1, NRAS, OR10G9, PBRM1, PCBP1, PCDH15, PCDH17, PCDHB13, PIK3CA, PIK3R1, PIK3R2, PKHD1, PLXNB2, PPP2R1A, PTEN, RHOA, RRAS2, RYR2, SALL3, SF3B1, SMAD4, SMARCA4, SOX17, SOX9, SPOP, SPTA1, SYNE1, TAF1L, TCF7L2, TLR4, TMEM132D, TP53, TP73, TRIQK, TTBK2, UNC13C, VHL
